Source: Rummagene, which extracts columns of genes from supplementary tables. Genes are given as human symbols even where the study used another organism, and not in the table's order.

Genes (6): FGF5 MYC IGFBP3 BMPER BMP4 CKAP4
Column: 40510_2021_Article_364.nxml--Gene_ID
Caption: total of 198 proteins were identified across all saliva samples (please see Supplementary Table S**2**)  Protein interactions identified by STICH version 5.0 related to bone morphogenetic protein 4BMP4BMPERFGF5IGFBP3CKAP4MYC

Paper: PMC8273045
